Source: Rummagene, which extracts columns of genes from supplementary tables. Genes are given as human symbols even where the study used another organism, and not in the table's order.

Genes (5): C2, C3, C4A, C5, C6
Column: fchem-10-973417.nxml--Label_based_on_the_number_of_carbons
Caption: building blocks (Werpy and Petersen, 2004) from an initial screening of almost 50 substances (**Table 2**)  Bio-based chemical building blocks as identified by the U.S. Department of Energy in 2004C1C2C3C4C5C6

Paper: PMC9686847
